Paper: PMC10806268 (part 90 of 167)
Source: Rummagene, which extracts columns of genes from supplementary tables. Genes are given as human symbols even where the study used another organism, and not in the table's order.

Column: mmc5.xlsx-h_all_v2022_1_Hs_symbols-Unnamed_280
Genes (678): ABCA1, ABRAXAS2, ACAD9, ACE, ACOXL, ACTL6A, ACVR2B, ADAM17, ADAMTS16, ADAMTS9, ADAMTSL2, ADPRS, AFG1L, AGO3, AGTR1, ALDOC, ALG1L2, ALOX12, ANAPC2, ANKRD2, ANKRD27, ANXA13, AP1B1, AP2B1, AP4E1, APOC2, APOE, APP, ARHGAP15, ARHGAP35, ARHGEF1, ARID5B, ARL6IP1, ARRB2, ARRDC3, ASB13, ASCL1, ASXL1, ATMIN, ATP12A, ATP1A3, ATP2A3, ATP6V1C1, AVPR1A, AXIN1, AXL, BAIAP2L1, BAIAP3, BAX, BCAS3, BICDL1, BMP2, BMP7, BRCA2, BRCC3, BRIP1, BRPF3, BTN2A2, C4BPB, CABIN1, CABLES1, CACNA1D, CACNA1H, CACNB2, CACNG5, CACTIN, CALM1, CAMKMT, CAPN3, CAPZA1, CARD18, CASR, CASS4, CAV1, CBLB, CCDC40, CCL11, CCL18, CCL22, CCL3L3, CCNB1IP1, CCNF, CD36, CD68, CD9, CDC20, CDC25A, CDC25C, CDK16, CDK5R1, CDKL3, CEACAM1, CELF4, CEP126, CHCHD3, CHD3, CHRFAM7A, CHRNA9, CKAP5, CLASP1, CLCF1, CLDND1, CNOT1, CNOT6L, CNTFR, COL18A1, CTNNBIP1, CTPS1, CTSG, CTTN, CUL4A, CUL7, CYBA, CYBB, CYFIP1, CYP17A1, CYP26C1, CYRIB, CYTH4, DAXX, DBNDD2, DCTN4, DDIAS, DDRGK1, DDX5, DECR1, DEFB1, DEFB106A, DEPTOR, DET1, DFFA, DHODH, DHX15, DHX33, DICER1, DKK1, DKK2, DLD, DMRTC2, DNAH7, DNAJB1, DNAJB2, DNAJC10, DND1, DONSON, DPM1, DPYSL2, DRC4, DRD2, DRD3, DRD4, DRG1, DUOX2, DUSP4, DYNC1H1, DYSF, E2F7, E4F1, ECM1, EDEM2, EDN2, EDNRB, EFEMP2, EGF, EGR2, EIF2AK1, EIF2AK3, ELAVL4, EP300, EPB41L5, EPHA2, EPHB3, EPO, ERBB2, ERRFI1, ESCO2, ESRP1, ESRP2, ETFBKMT, EVC, EVL, EXOSC2, EXTL1, F7, FADD, FBH1, FBXL8, FES, FGD2, FGF10, FGF9, FIS1, FKBP1B, FLCN, FLNA, FLRT2, FMO4, FN1, FOXF1, FOXP3, FSCN1, FUT5, FXYD1, G0S2, GAB1, GABBR1, GAL, GALNT4, GALNTL5, GAS6, GATA2, GATA3, GATC, GBP1, GCC2, GGNBP2, GHRHR, GLIS3, GLO1, GLS, GMPS, GNA11, GNB1, GNGT2, GNRH1, GNRHR, GOLGA7, GORASP2, GPD1L, GPHRA, GPM6A, GPR183, GPR4, GRB10, GRIA3, GRIN1, GRIP2, GRM6, GRN, GRSF1, GSK3B, GSTO1, GSTP1, H2AX, H3C1, H3C3, H3C4, H4C6, HACD4, HBEGF, HDGFL2, HEPACAM, HES1, HESX1, HID1, HIVEP3, HJV, HLA-B, HLA-DMA, HLA-DRB1, HLA-DRB4, HM13, HMGCR, HNRNPA1L2, HNRNPM, HOMER3, HOXA13, HP, HSD3B1, HSPA1L, HSPG2, HTR1B, HTR2C, HTR3A, HTRA1, IFNA13, IFNA2, IFNGR2, IGF1R, IKBKB, IL18, ILK, IMP3, IRF3, IRX1, ISCU, ITPA, JAK1, JPH2, KCNA2, KCNAB2, KCNC1, KCNC2, KCNJ5, KCNK3, KCNV2, KDM3A, KDM4D, KIF18A, KIF3B, KIF4A, KIF5A, KITLG, KLF6, KLHL22, KLRC2, KMT2D, KTI12, KTN1, LAMA5, LAMC1, LAMP3, LAMTOR1, LAX1, LCE2D, LCE3D, LDHB, LDLR, LHX1, LLGL2, LMTK2, LPAR5, LRP6, LRRC52, LTBP3, LTF, LUZP1, LYAR, LZTS2, MAGI3, MAGOH, MAN2A1, MAP10, MAP2K2, MAP3K11, MAPK1, MAPK11, MAPK12, MARS1, MAX, MCM3AP, MDK, MEF2C, MEIOB, MFAP1, MFGE8, MGARP, MGAT2, MILR1, MINAR1, MLLT6, MRPL42, MS4A1, MSTN, MT3, MTNR1B, MYCBP2, MYO16, MYO1G, MYO9B, MYOT, NANOS3, NAPEPLD, NCK1, NCKAP1L, NCKIPSD, NCR3, NCSTN, NDN, NDST1, NDUFA8, NDUFAF2, NDUFB11, NDUFB2, NDUFS8, NEGR1, NEK5, NEXMIF, NFE2L2, NFXL1, NFYB, NHEJ1, NIPBL, NKX2-3, NLGN2, NLGN3, NLGN4X, NOCT, NOD2, NOS3, NOVA2, NPLOC4, NPR2, NPSR1, NPY4R, NR4A2, NR5A2, NSFL1C, NUP214, OLIG3, OPA1, OR10A6, OR11L1, OR4K2, OR4L1, OR52A5, OR52E8, OR5B12, OR5K1, OR5T2, OR6T1, OR8J1, ORM2, OTOP3, P2RX7, PABPC4, PAK3, PARD3, PARN, PAX2, PAXX, PBRM1, PCK1, PCYT1A, PDE3A, PDE4B, PDE6H, PDGFA, PDHX, PDK4, PECAM1, PEG10, PER3, PGLYRP1, PGLYRP4, PHC2, PHF23, PIAS1, PICALM, PIK3CG, PIK3R3, PINK1, PIP4K2B, PKHD1, PLA2G4A, PLAUR, PLCB1, PLEKHN1, PLK1, PLPPR2, POLE3, POLR3D, POU4F1, PPIB, PPP1R14C, PPP1R15A, PPP1R35, PPP1R3F, PRAMEF8, PRKAA1, PRKAG3, PRKCA, PRKD1, PRKD2, PRKDC, PRMT1, PROC, PRPH2, PRR5, PSMC3, PTCH1, PTK2, PTPN2, PTPN22, PTPN7, PTPRO, PXK, PYCARD, RAB11FIP2, RAB23, RAB39A, RAB5A, RAC1, RAD1, RAI14, RANGRF, RAPSN, RARA, RARS1, RASGRF2, RBM15B, RECQL4, REST, RETN, RHBDD2, RHOB, RHOG, RHOV, RNF180, RNF2, RNF8, RNPC3, ROPN1L, RPE, RPL12, RPL23A, RPL5, RPS6KA1, RPUSD4, RSAD2, RSPH4A, RSPO1, RTP2, RUNX3, RUSC1, RYR1, S100A8, S1PR1, SAMSN1, SAR1A, SARM1, SCARB1, SCGB2A2, SCNN1A, SCNN1B, SDC4, SDF2L1, SEC22C, SEMA3B, SENP2, SERINC1, SERP1, SERPINA1, SESN1, SETD6, SFRP4, SGSM2, SH3PXD2B, SHC1, SIK1, SIN3A, SIRT1, SLC10A2, SLC10A3, SLC11A1, SLC12A5, SLC12A6, SLC15A3, SLC16A3, SLC17A1, SLC1A1, SLC22A3, SLC24A5, SLC25A14, SLC30A1, SLC38A5, SLC45A3, SLC6A3, SLC9C1, SMAD7, SMARCA5, SMARCD2, SMPDL3B, SNAI1, SNAP23, SNCG, SNRPD2, SOD1, SORT1, SOS2, SOX13, SPARCL1, SPATA13, SPATA31A6, SPCS3, SPHK2, SPINT1, SPP1, SPRTN, SPTBN1, SPTBN5, SRC, SRSF5, ST6GAL1, STAB1, STARD13, STAT3, STAT5B, STAT6, STX18, STX4, SUCLG1, SYT1, SYT17, TACR1, TACR3, TAOK1, TARDBP, TAS2R45, TBC1D14, TBPL1, TBX3, TCF21, TCTN1, TFB1M, TFDP1, TFEC, TGFB2, THSD4, TIMM13, TIMP1, TLL2, TLR2, TMEM176A, TMEM53, TNF, TNFRSF14, TNN, TNNI2, TOMM7, TOP2A, TP53, TRAF2, TRAPPC4, TRIM17, TRIM49, TRIM49B, TRIML1, TRPC1, TRPC5, TSPAN17, TSPO, TTN, TUBA4A, TUBB2B, TWF1, TYK2, UBA52, UBE2D3, UBE2E3, UBE2L5, UBQLN1, UCHL5, UGT2B17, UNC5A, UQCRC2, URI1, UROS, USH2A, USP17L18, USP29, USP47, USP8, VAMP8, VAV2, VAX2, VCAM1, VEGFA, VPS13C, VPS33B, VPS35, VPS36, WLS, WNT10A, WNT3, WNT5B, XDH, XPO7, YWHAE, ZCCHC3, ZFYVE19, ZNF107, ZNF365, ZNF48, ZNF596, ZNF622, ZNF830, ZNRF3

Column: mmc5.xlsx-h_all_v2022_1_Hs_symbols-Unnamed_281
Genes (689): ABCA2, ABCC10, ABHD12, ABHD5, ABL1, ACE2, ACO1, ACSBG2, ACSL6, ACTL6B, ACTR2, ACTR5, ACVR2A, ADAMTS20, ADAMTSL3, ADRB2, AGAP6, AGO3, AGO4, AGTR1, AHR, AIF1, AIFM1, AKAP9, AKNA, AKR1C1, ALDH1A2, ALK, ALOX5, ANXA1, ANXA2, ANXA5, AP3B1, APBB1, APCS, APH1B, APOA1, APOC3, APP, ARC, ARHGAP31, ARHGEF2, ARL13A, ARL3, ARSA, ATF1, ATIC, ATP6V1E1, AURKC, B4GALT4, BAG6, BATF3, BBC3, BCAR1, BECN1, BICC1, BLTP3B, BMI1, BMP4, BMPR1A, BRIX1, BTK, BTN1A1, C5, C6orf89, CACNA1E, CACNA1G, CACNG4, CACNG8, CALCR, CALM2, CAPN2, CASP7, CAT, CAV1, CBFB, CBLC, CCAR2, CCDC117, CCDC57, CCL19, CCL2, CCL21, CCL23, CCL3, CCNK, CCNYL1, CCT3, CD3E, CDC14B, CDC34, CDC50A, CDC73, CDK11A, CDK17, CDKL4, CEACAM1, CELF4, CELSR1, CELSR3, CEP57, CFAP298, CGA, CH25H, CHD7, CHRAC1, CHRDL2, CHST6, CHSY3, CLIC3, CLN6, CLRN1, CNGB3, CNOT12, CNOT2, CNOT7, COL13A1, COLEC12, COQ3, COTL1, CPEB3, CPNE1, CRBN, CRCP, CSDC2, CSNK1E, CTDSP1, CTNNBIP1, CTR9, CWC25, CXCL12, CYP19A1, CYP27B1, CYS1, DAND5, DAZ1, DAZ3, DCAF6, DDI1, DDIT4, DDR1, DDX23, DEF8, DEFB107A, DEFB124, DEFB4A, DENND1B, DFFB, DHFR, DHPS, DIAPH1, DICER1, DLST, DMTN, DOCK2, DPM2, DPYSL3, DRD1, DRD4, DTNBP1, DUSP16, DUSP5, DVL1, DVL2, DYNC1H1, DYNC1I1, ECM1, EDN3, EEF2, EIF4E2, EML2, EN1, ENOSF1, EPB41L4B, EPGN, EPHA10, EPHB4, EPPIN, ERBB3, ERBB4, ESR1, ESYT2, EXOSC3, EXTL2, EZR, F2R, FANCA, FBXO22, FBXO48, FCGR1A, FCGR2B, FCHSD2, FCN3, FDXR, FEN1, FER1L5, FEZF2, FGD2, FGF10, FGF19, FGF3, FGG, FHOD1, FJX1, FKBP2, FKBPL, FLNC, FLT1, FLT4, FMN1, FNTA, FOLR1, FOXF2, FOXG1, FOXH1, FOXO4, FSTL1, FSTL4, FTO, FUT6, FXR1, FXYD3, FZD9, FZR1, G6PC2, GADD45GIP1, GAREM1, GAS6, GATA3, GATA4, GCG, GDAP2, GFRAL, GHRL, GHSR, GJC2, GK2, GLIS3, GNA15, GNAI2, GNG8, GNGT1, GNL3, GOT1, GPAM, GPD1L, GPLD1, GPR161, GPX1, GRB14, GRB2, GRIA4, GRIN2A, GRM6, GRP, GSK3B, GSPT1, GTPBP4, H2AZ1, H2BC1, H2BC17, H3C6, H4C9, HCFC2, HERC4, HES1, HLA-DMB, HLA-DRB1, HLA-DRB5, HLA-E, HMGCS1, HNF1B, HOMER2, HP1BP3, HPF1, HSD3B2, HSP90B1, HSPA1A, HSPA2, HSPD1, HSPG2, HTR1B, HTR3A, HTR3C, HTRA2, HTRA3, HYAL1, HYAL2, IARS1, IDO1, IFNA4, IFNG, IGF1R, IGSF9, IKZF3, IL1B, IL21R, INTU, IRF7, JAK2, JCHAIN, JUN, KARS1, KAT6A, KCNA4, KCNC2, KCNC3, KCNJ6, KCNMA1, KCTD2, KIF1A, KIF24, KIF26B, KIF5B, KLF13, KLK5, KLRC3, KMT5C, KRT13, KYNU, LAMA5, LAMB1, LAMTOR3, LCE3A, LCN12, LDB1, LDHC, LEP, LGALS1, LGALS9B, LIF, LITAF, LMOD3, LPAR1, LPL, LRP5, LRRN1, LSM1, MACF1, MAG, MAGEA2B, MALRD1, MAN2A1, MAP2K1, MAP2K4, MAP2K6, MAPK12, MAPK15, MAPK8, MAPT, MARK1, MARK4, MARVELD3, MCAM, MCTP2, MCTS1, MDM2, MED10, MGST1, MICB, MID1, MIDN, MIF, MLH1, MMAA, MMD, MMP2, MMP26, MMP3, MNAT1, MPPE1, MRTFA, MT-CO1, MT-ND3, MTOR, MUC13, MYCL, MYO10, MYO15A, MYOCD, NAA35, NAPRT, NCAPD2, NCBP1, NCOA6, NDST4, NDUFA9, NDUFB3, NDUFV2, NEDD9, NGFR, NHERF1, NHLH2, NIPAL4, NKX6-2, NLRP6, NMS, NMUR2, NOD2, NOP53, NPR3, NR0B1, NR2C1, NR6A1, NREP, NSRP1, NUDT16, NUMA1, NXT2, OBSL1, OPA1, OR1L4, OR4K13, OR4Q2, OR51B6, OR52A5, OR52E4, OR5AN1, OR5H1, OR6C74, OR6T1, OR8U3, OSM, OTUD7B, P2RY6, PAFAH1B1, PARD3, PAWR, PAX8, PBK, PCNA, PDE4C, PDE8A, PDGFB, PDGFRB, PDIA3, PER2, PEX5, PGAM5, PGM5, PHF10, PHGDH, PICALM, PIK3AP1, PIK3CG, PITPNM2, PKD1L3, PKP2, PKP4, PLA2G12A, PLA2G4C, PLCG1, PLEK, PLPP3, PLRG1, PLXNA1, PLXNB2, PM20D1, PMAIP1, PNP, POFUT3, POLR1C, POU4F2, PPIC, PPP4R1, PRAMEF17, PRDM16, PRELID1, PRICKLE2, PRKAA2, PRKAR1A, PRKCD, PRKD1, PRLH, PROX1, PRPF40A, PRTG, PSMD10, PSMD11, PTEN, PTGR3, PTPN1, PTPN11, PTPRR, PTX3, PUM2, PURA, PYCARD, RAB34, RAB41, RAB5B, RAB8B, RABEP1, RABGAP1L, RAC1, RAC2, RAD9B, RAI14, RAPGEF2, RARG, RARRES1, RASA3, RBM15B, RBP4, RBPJ, RCC2, RD3, RDH8, RELA, RELN, RERE, RET, RGCC, RHOJ, RNF112, RNF31, RP1L1, RPE65, RPL13, RPL18, RPL24, RPL41, RPS28, RPS6KA3, RPUSD1, RRM2B, RSPO3, RTF1, RYR2, S100A9, S1PR1, SAMD4A, SAMHD1, SATB2, SCGB2A1, SCNN1B, SCNN1D, SEPTIN1, SERPINA5, SERPINB3, SERPINB6, SERPINF2, SETD7, SF3B3, SFRP1, SFRP5, SGMS2, SHANK3, SHISA7, SIAH1, SIGLEC5, SLC12A1, SLC13A5, SLC16A11, SLC1A1, SLC22A2, SLC22A6, SLC25A18, SLC30A3, SLC33A1, SLC36A3, SLC40A1, SLC9A1, SLPI, SMARCAD1, SMARCD3, SMURF1, SNAP25, SNCA, SNX32, SOD1, SOX4, SOX9, SPACA4, SPATA16, SPATA22, SPATA31D4, SPDYA, SPEF1, SPI1, SPTBN2, SRC, SRD5A1, SRF, SRGAP2C, SRPX, SRSF6, ST3GAL1, STAP1, STAT6, STBD1, STING1, STXBP1, SUMO2, SUPT3H, SUPT6H, SV2C, SYF2, SYMPK, SYNE2, SYT12, SYT3, SYT4, TAB2, TAFA3, TAFAZZIN, TAS2R46, TAX1BP3, TBC1D22A, TBC1D25, TBC1D2B, TCF3, TEK, TFDP2, TGFA, TGFB3, TGFBR1, THAP5, THG1L, THNSL2, THY1, TIMM10, TIMP2, TLR4, TLR8, TMEM150C, TMTC4, TNF, TNFRSF10B, TNFSF11, TNNC1, TNNI3, TOP2B, TP53, TPRKB, TRAF6, TRIM21, TRIM60, TRIP11, TRPC3, TRPC6, TRPM2, TRPM4, TRPM7, TRPV2, TSC1, TSLIG3B, TSPAN14, TTL, TUT4, UBE2E1, UBE3D, UBL4A, ULK1, UPF1, UQCRFS1, USF3, USP47, UTF1, UTP4, VAMP4, VEGFA, VEGFC, VLDLR, VPS13B, VPS13C, VPS28, VPS35, WAS, WDFY1, WDR19, WHRN, WNT5B, XBP1, XCR1, XRCC6, YIPF5, YWHAG, YWHAH, ZBTB7B, ZC3H8, ZEB2, ZFAND1, ZNF169, ZNF557, ZNF595, ZNF627, ZPR1, ZWILCH

Column: mmc5.xlsx-h_all_v2022_1_Hs_symbols-Unnamed_282
Genes (694): AAAS, ABCB4, ABCB9, ABCC8, ABL1, ABLIM1, ACADL, ACP3, ACSL3, ACTL6A, ACTN1, ACTN3, ADAM11, ADGRG6, ADNP2, ADRB3, AGO4, AGT, AHNAK2, AKT2, ALKAL2, ALKBH5, ALOX5AP, AMN, ANAPC16, ANAPC7, ANG, ANKH, ANKRD31, ANXA1, ANXA3, APOB, APOBEC3C, APOC1, APOD, APOE, ARHGAP11B, ARHGAP4, ARHGDIG, ARHGEF18, ARPIN, ARX, ASCC1, ATAD5, ATG5, ATIC, ATL1, ATM, ATMIN, ATP1A4, ATP1B2, ATP8A2, ATRAID, AVP, AWAT1, AXL, B4GALT3, BAG2, BAIAP3, BANF1, BAX, BBC3, BCL10, BCL2, BEST2, BHLHA15, BHLHE41, BLID, BMP15, BMP2, BMP8A, BMX, BRCA2, BRSK2, BSX, BTK, C1QA, CACNA1D, CACNA1F, CACNG7, CACNG8, CADM4, CALHM6, CALM1, CALM3, CALR, CAMK1D, CAMSAP3, CARD18, CASP3, CASP8, CAST, CAV2, CCDC71L, CCL1, CCL19, CCL20, CCL24, CCN2, CCND2, CCNT1, CD200, CD3G, CD40, CD55, CD81, CDC14A, CDC25A, CDC26, CDK1, CDK18, CDK5R1, CELSR2, CEMIP, CEP43, CER1, CFD, CFP, CHMP1A, CHMP3, CHRM5, CILP, CLEC4D, CLSPN, CNOT3, CNOT7, CNST, COBL, COL18A1, COMMD1, COMMD3, CORO1C, COX7B2, CPAP, CREB3, CREBRF, CSNK1A1, CSRP1, CTNNA3, CUL9, CXCL9, CYTH3, DAGLA, DAZ2, DAZL, DDIT3, DDR2, DEFA1, DEFA1B, DEFB108B, DGUOK, DIAPH2, DIO2, DLG4, DLL4, DMAP1, DOCK10, DRD5, DSP, DST, DTNBP1, DUSP29, DUSP6, DVL2, DYNC1I2, E2F1, ECHDC2, EDN1, EDNRA, EFNA1, EFNA5, EGFR, EGR3, ELANE, ELF1, ELOVL3, EML1, EN2, ENO1, ENY2, EPHA1, EPHB6, EPN3, ERBB2, ERBB4, ERCC2, ERI1, EXOC1, EXOSC3, EXTL3, F2RL2, FAM91A1, FAM9A, FANCD2, FBN1, FBXL22, FBXO10, FBXW11, FCGR2B, FECH, FES, FFAR1, FGF13, FGF18, FGF20, FHL2, FHOD1, FLG, FLNC, FLT3, FMC1, FMN2, FMR1, FOLR2, FOXA2, FOXC1, FOXN1, FOXO3, FUT7, FUT8, FXYD1, GABBR1, GABRB3, GALNT3, GAS2L2, GATA1, GATA2, GATA6, GCG, GCGR, GCLC, GDAP1, GDF7, GH1, GJA1, GNAI1, GNAI2, GNL3L, GORASP1, GOT1, GPAM, GPI, GPR35, GPR37L1, GPT, GRAMD1A, GRB2, GRID2, GRIN2B, GRP, GSDME, GSPT2, GSR, GSTM2, GSTO1, H1-0, H1-8, H2AC14, H2BC12, H2BC15, H2BC5, H3C11, H4C13, HAS2, HAUS6, HBEGF, HCFC2, HCN1, HDAC3, HDAC7, HERC4, HEYL, HGF, HIPK2, HLA-DOA, HLA-E, HLA-F, HMGA2, HMGCS2, HOMER1, HPR, HPRT1, HSF1, HSPA1B, HSPA5, HSPBP1, HTR2A, HTR2B, HTR4, HTRA4, IFNA17, IFNA2, IFNA5, IFT122, IFT57, IGF1R, IKBKE, IKBKG, IKZF2, IL13RA2, IL1A, IL1RAP, IL33, IL36B, ING1, INIP, INPP4B, INPP5D, INPP5F, INTS7, IQGAP1, IQSEC1, ISL1, ITGB1, ITGB1BP1, IWS1, IZUMO1, JADE3, JAG1, JAK3, JMJD6, KANK2, KAT2A, KAT2B, KCNB1, KCNC3, KCNC4, KCNJ8, KCNMB1, KIF3B, KIF5C, KLF15, KLK6, KLRD1, KMT5B, LACTB2, LAMB2, LAT2, LCE3B, LDLR, LEFTY2, LEPR, LGR5, LIF, LIME1, LOC102723407, LPAR1, LRP8, LRRC8E, LSM1, LTF, LTV1, LYZL6, MAN1A1, MAP1B, MAP2K2, MAP3K11, MAP4K2, MAPKAP1, MAPKAPK5, MARCHF7, MARK4, MCL1, MCTS1, MCU, MDK, MDM4, MEAK7, METTL16, MGAT1, MICALL1, MICALL2, MIDN, MIF, MINK1, MMD2, MNAT1, MNT, MOV10, MRPL13, MRPS27, MSMO1, MTF1, MTREX, MUL1, MYF5, MYO1C, NAAA, NAGK, NDST1, NDUFA10, NDUFS7, NDUFV3, NEDD4, NF2, NFKB1, NHERF1, NIPBL, NKD1, NKX3-1, NLGN2, NME9, NOC3L, NPNT, NPPA, NQO1, NR1D1, NR4A3, NUBP1, OASL, OCRL, OPA1, OR10A5, OR4D10, OR4F21, OR4K13, OR51B6, OR51M1, OR52E5, OR5B17, OR5M3, OSBPL11, OSTF1, OXR1, P2RX2, P2RX4, P2RX7, PANX1, PAX8, PBK, PBRM1, PCDHGA8, PCK1, PCK2, PDE4D, PDGFA, PDGFRA, PDZK1, PHACTR1, PI16, PIK3R5, PIN4, PIP5K1A, PIP5K1C, PKD2L1, PKDCC, PLA2G3, PLCG2, PLD2, PLEKHA3, PLEKHG3, PLPP6, PLVAP, PMAIP1, PML, PMS2, PNOC, POC1A, POLH, PPARG, PPID, PPP1CA, PPP1R10, PPP1R9B, PPP2R1B, PPP3CA, PRDM15, PRDX2, PRKCB, PRKCD, PRKCE, PRKCZ, PRKDC, PRKN, PROX1, PRUNE1, PSD, PSD2, PSEN1, PSMC5, PSME3IP1, PSMF1, PSRC1, PTF1A, PTGR3, PTK6, PTN, PTPRG, PTPRS, PURB, PYGO1, RAB21, RAB25, RAB29, RAB3GAP2, RAB6A, RAB7A, RAC3, RAD21, RAPGEF6, RASAL1, RB1, RBM22, RBP5, RCAN1, RELN, RENBP, RHO, RHOA, RIGI, RINT1, RIPK1, RNASEH2B, RNF135, RNF144B, RNF8, ROCK2, RPL19, RPL21, RPL38, RPS24, RPS28, RSPH9, RUBCN, RUFY3, RUNX1, RYR3, S100B, S1PR1, S1PR3, SAMD4B, SAR1B, SARDH, SCGB2A2, SCNN1D, SCNN1G, SCX, SDC1, SDC2, SELE, SELENON, SEM1, SEPTIN14, SEPTIN2, SERF1A, SERPINA1, SERPINE2, SERPINF2, SETD1B, SF3B1, SFMBT1, SFPQ, SFRP1, SFRP2, SGMS2, SGPL1, SH3BP4, SHISA9, SIGLEC1, SIN3A, SIX4, SLC11A2, SLC12A2, SLC13A2, SLC16A7, SLC1A2, SLC22A2, SLC26A11, SLC35B2, SLC35B3, SLC39A5, SLC39A6, SLC66A1, SLC8A1, SLC8A2, SLCO1C1, SLIT1, SLX1A, SLX4, SMARCA5, SMO, SMOC2, SNAPIN, SNCA, SNCB, SNX10, SNX3, SNX4, SOCS1, SORT1, SOS1, SOX12, SPART, SPATA31D3, SPG21, SPPL2C, SPTBN5, SRC, SRD5A2, SREK1IP1, SRF, SRI, SRRM4, ST3GAL2, STAP1, STK36, STOM, STX7, STXBP2, STYX, SUCNR1, SUPT6H, SUV39H1, SYNE2, SYT10, SYT11, SYT5, TAAR5, TAS2R30, TCF15, TCL1A, TDRD7, TEK, TFAP2A, TGFB2, THOC5, TIMM8A, TIMM9, TIMP3, TLN1, TLR9, TMA16, TMEM9, TMOD4, TNF, TNNI1, TNNT1, TOP3A, TOX, TPR, TPTE, TRADD, TRAT1, TREM1, TRIB2, TRIM27, TRIM54, TRPC4, TRPM2, TRPM4, TSC1, TSC2, TSPAN14, TSSK1B, TTBK1, TTLL6, TUBB8, TUBG2, TWIST1, TXN, UBASH3B, UBB, UBE2J1, UQCRH, USP15, USP7, VAMP2, VANGL2, VAPA, VCL, VEGFB, VEGFC, VILL, VNN1, VPS18, VPS39, VPS4A, VRK1, VTN, WASHC5, WDFY4, WNT3A, YEATS4, YJU2B, YOD1, YTHDF2, YWHAH, ZBTB20, ZDHHC12, ZNF629, ZNF703, ZNF883, ZNG1B, ZRANB3

Column: mmc5.xlsx-h_all_v2022_1_Hs_symbols-Unnamed_283
Genes (704): ABAT, ABCA5, ABCC4, ABCD1, ACACB, ACAD9, ACOXL, ACSM4, ACTA2, ACTB, ACTL6A, ACTN2, ACVR1, ADAD1, ADAM17, ADAT3, ADGRA1, ADGRB1, ADGRG1, ADIPOR1, ADM5, ADNP, ADRA2C, AGT, AGTR1, AKAP6, AKR1D1, AKT1, ALKBH2, ALOX12B, ALOX15B, ALS2, ALX1, AMBRA1, ANAPC4, ANGEL2, ANGPT2, ANKRD13D, ANKZF1, ANPEP, ANXA2, ANXA4, AP1G1, AP1M1, AP1S2, AP4M1, APLNR, APP, ARC, AREG, ARF1, ARG1, ARHGAP25, ARID1B, ARID4A, ARX, ASGR1, ATOH1, ATP1A1, ATP1B1, ATP6V1G2, ATP7A, AWAT2, B4GALT2, BAAT, BAG4, BAIAP3, BBS4, BCL2L13, BEST2, BIN2, BMPR1A, BMPR2, BOD1L2, BRAF, BRCA1, BST2, BTK, C2CD5, C6, CACNA1S, CACNA2D1, CACNG7, CAD, CADM4, CALM1, CALU, CAMK2A, CAMK4, CAPZB, CARD8, CASP3, CAV1, CAV2, CBLC, CBS, CBX5, CBY1, CCDC22, CCL2, CCL21, CCL25, CCR2, CD14, CD1C, CD4, CD40, CD74, CDC25B, CDC42, CDC42SE1, CDCA8, CDH19, CDIP1, CDK16, CDK5R2, CDK5RAP3, CDKL3, CDKL5, CEACAM1, CEMIP, CENPN, CLDN6, CLEC4G, CLN6, CLSTN3, CLVS1, CMTM6, CNBP, CNOT2, CNOT4, COBL, COG3, COIL, COL1A1, COL4A6, CPLANE2, CPLX3, CRIPTO, CRTC1, CSNK1D, CTDNEP1, CTF1, CTNNA3, CTR9, CTSK, CUX2, CX3CL1, CXCL9, CXCR4, CYCS, CYFIP2, CYTH2, DACT2, DAPK1, DAZ4, DBR1, DDRGK1, DEFA3, DEFB110, DEFB124, DHX36, DIO2, DLAT, DLG1, DMBT1, DMPK, DNAJA3, DRD1, DUSP7, DVL1, DVL3, DYNLT2B, E4F1, EDN1, EDNRA, EDNRB, EEF2, EFHD1, EFNA1, EFNA3, EGF, EGFR, EGR1, EGR4, EIF2AK4, ELOVL6, ENDOG, ENPP2, ENTPD8, EP300, EPB41L5, EPHA3, EPS8L1, ERBB2, ERBB4, EREG, EXD1, EXOC3L1, EXOSC1, FAM20C, FAM9B, FAP, FASLG, FBN2, FBXO31, FBXO45, FBXO9, FDX1, FEM1A, FFAR3, FGF20, FGF21, FGF5, FGF8, FGFR2, FGFR3, FGR, FHIP1B, FIS1, FKBP1A, FKBP4, FKTN, FLII, FLT4, FMN2, FOLR3, FOXD1, FOXO3, FOXP3, FTSJ1, FURIN, FUZ, FXR2, FYN, GAL, GARS1, GAS2L2, GATA1, GBA1, GCK, GCLC, GCLM, GDI2, GHR, GJA10, GLA, GLTP, GNAI3, GPC2, GPC3, GPER1, GPLD1, GPR161, GPR31, GPSM3, GREM2, GRIN2C, GSDME, GSK3A, GSN, GSTA1, H2AP, H2AX, H2BC12L, H2BC14, H2BC3, H2BC9, H3C8, HAVCR1, HCLS1, HDAC9, HDGFL2, HELT, HES1, HHEX, HLA-DOB, HLA-F, HLA-G, HMGA2, HOMER1, HPN, HRH1, HS3ST6, HSP90B1, HSPA6, HSPA9, HTR2B, HTR5A, HTT, HYAL1, IDE, IFNA4, IFNA6, IFNB1, IFT46, IGF1R, IGF2R, IL10, IL1B, IL1RAPL2, IL23A, IMMP1L, ING2, INPP5K, IRAK4, IRF3, IRX2, ISCA1, ITGA2, JMJD8, KANK2, KCNC1, KCNG3, KCNH1, KCNJ9, KCNK4, KCNN1, KCNRG, KCTD7, KIF23, KIF24, KIR2DL1, KITLG, KLF4, KLHL22, KRT17, LAMB3, LAMC2, LAMTOR1, LAMTOR4, LARP1, LCE3C, LDLR, LEF1, LEP, LHX3, LIG4, LIMK2, LMNA, LONP1, LOX, LOXL3, LPAR1, LPAR5, LRFN4, LRRC8B, LRRN1, LSG1, LSS, LTK, LUC7L, MACROD1, MAD2L1, MAGEA2B, MANBA, MAP2, MAP2K6, MAP3K5, MAPK1, MAPK8, MATN1, MBP, MCC, MCOLN1, MCU, MDM2, MED1, MEF2C, MEP1A, METTL3, MGAT2, MGMT, MICU3, MINAR1, MIOX, MLN, MLST8, MOGAT1, MOGAT3, MOK, MPO, MPP1, MRE11, MRPS17, MRPS27, MSX1, MTMR9, MYO5A, MYO6, MYOCD, NAB1, NAPEPLD, NAV3, NDE1, NDRG4, NDUFAB1, NDUFAF4, NDUFB4, NECTIN2, NEIL2, NF2, NFASC, NFATC4, NFE2L2, NFKBIZ, NKD2, NMBR, NMRK2, NOL3, NOTCH2, NPPB, NPY, NPY2R, NR1H2, NR3C1, NRDC, NRP1, NSMCE2, NTNG2, NUDT1, NUDT9, NUP62, ODAD2, OGN, OPHN1, OPRL1, OR10J1, OR2AG1, OR4D9, OR4K17, OR4K5, OR51E2, OR51M1, OR51Q1, OR52M1, OR56A3, OR5M8, OTULIN, P2RX4, P2RX7, PABPN1, PACSIN3, PAG1, PAPSS2, PARP14, PCK2, PCLAF, PCNA, PCSK9, PDE5A, PDGFB, PELI2, PEX3, PFN2, PGR, PHACTR1, PHF10, PHF8, PHLDB1, PICALM, PICK1, PIK3CA, PIK3CB, PIK3R1, PIN1, PKD1L1, PKN1, PLA2G6, PLCG1, PLEKHB2, PLN, PLOD3, PLP1, PLPP3, PMAIP1, PML, POC1B, POLA1, POLE, POPDC2, PPARD, PPFIBP2, PPHLN1, PPIAL4F, PPIL2, PPP1R1B, PPP1R3E, PPP2CA, PPP2R3C, PRAME, PRDM1, PRDM14, PRKAR2A, PRKCD, PRKCE, PRKCQ, PRKDC, PRKN, PSEN1, PSMA1, PSMD12, PTCH1, PTCRA, PTEN, PTGDR, PTK2, PTK2B, PTPN11, PTPN2, PTPN3, PTPRC, PTPRM, PTPRZ1, PYGO1, QSOX1, RAB11B, RAB13, RAB6D, RACGAP1, RAD9A, RANGAP1, RARA, RASD2, RBFOX3, RBM15B, RC3H1, RCAN1, RGS2, RGS8, RHOA, RHOJ, RHOT1, RICTOR, RILPL1, RIN2, RING1, RIPK2, RIPOR1, RMI1, RNASE1, RNASE10, RPL22, RPL5, RPLP0, RTCB, RTN4RL2, RTTN, RUVBL1, RWDD3, S100G, S1PR1, SAR1A, SC5D, SCN1A, SCO1, SCT, SEC61A2, SELENOS, SELL, SEMA7A, SENP7, SERPINB3, SERPINB8, SF1, SFN, SH2B1, SH3GL2, SH3GLB1, SHPRH, SHROOM3, SIRPG, SIRT2, SIRT6, SKIL, SLA2, SLC12A3, SLC16A3, SLC1A3, SLC22A13, SLC25A2, SLC25A41, SLC2A10, SLC2A7, SLC37A1, SLC8A1, SLX9, SMAD1, SMYD2, SNCA, SNRPB, SNX4, SNX5, SNX7, SOCS2, SOD2, SOSTDC1, SOX9, SPAG6, SPAST, SPATA22, SPATA31A7, SPATA31D1, SPN, SPOCK1, SPTAN1, SPTSSA, SQSTM1, SREBF1, SRR, SRRT, SRSF7, ST14, ST3GAL4, STX17, SULF1, SUMO3, SUPT6H, SV2C, SVIP, SYCP1, SYNE1, SYNJ1, SYTL3, SYVN1, TAOK3, TARDBP, TAS2R19, TAT, TBC1D23, TERF2IP, TFAP2B, TFRC, TGFB1, TGM1, THBS1, TIMELESS, TIMM29, TIMM8B, TIMP4, TMOD3, TNFAIP3, TNFSF4, TNKS, TNMD, TNNI3, TNNT2, TOGARAM1, TOR1AIP2, TP63, TPCN1, TPM1, TPR, TREM2, TRIM21, TRIM68, TRPC5, TRPM2, TSC2, TSEN54, TSPYL2, TSSK6, TTC21B, TUBB2B, TUBGCP6, TWF1, TWIST1, TXNL4B, TYMS, UBB, UBE2R2, UCHL1, UCK1, UNC13A, USO1, VAMP7, VAMP8, VAPA, VCP, VEGFA, VEGFB, VEGFC, VNN1, VPS4A, VRK2, WDR24, WFDC10B, WHRN, WNT1, WNT2, WNT4, WWC2, XIAP, YES1, YTHDF2, ZACN, ZAP70, ZBED2, ZC3H10, ZCCHC4, ZNF169, ZNF585A, ZNF652, ZNFX1

Column: mmc5.xlsx-h_all_v2022_1_Hs_symbols-Unnamed_284
Genes (685): A2M, ABHD3, ABL1, ACAT1, ACO1, ACOD1, ACTA1, ACTL6A, ACTL6B, ACVRL1, ADGRA2, ADGRB3, ADIPOR1, ADSS2, AGER, AGT, AGTR2, AIMP1, AKAP5, AKAP6, AKT1, ALAD, ALOX12B, ALOX15, ALS2, ANKRD27, ANLN, ANO6, ANXA1, ANXA5, AP1G2, APOC1, APOD, ARG2, ARHGAP44, ARHGAP45, ARPC4, ARX, ASGR2, ASH1L, ASIC3, ASPM, ATG16L2, ATG5, ATP10B, ATP1A2, ATP1B2, ATP6V0A1, ATP6V1D, ATXN7L3, AVPR1A, B2M, B3GALT4, B4GALT1, BAIAP3, BAK1, BAX, BBS1, BBS2, BCAS3, BECN1, BHLHA15, BIRC2, BIRC3, BIRC5, BLK, BLM, BLOC1S1, BRCA1, BRIP1, BRSK2, BST2, BTRC, BUB1, C1RL, C3, C7, CA2, CACNA2D1, CACNB1, CACNG6, CALB1, CALCR, CALR, CAMK2A, CAMK2B, CAMK2D, CAMSAP2, CAPN2, CARMIL1, CASC3, CASP3, CASP9, CAV2, CBLB, CCL1, CCL22, CCL3, CCN3, CCR2, CD36, CD79A, CD8A, CDC25C, CDC26, CDK1, CDK19, CDK5R1, CDK5RAP3, CDKL5, CDKN2C, CDY2B, CEMIP, CHAC1, CHD3, CHD7, CHMP2B, CHORDC1, CIMAP1D, CLASP2, CLDN1, CLEC7A, CLIC6, CNOT2, CNOT9, CNST, COCH, COP1, COX7A2L, COX7B2, CPNE3, CPSF1, CRADD, CRB2, CRCP, CRIPTO3, CSF3, CTDSP1, CTNNBIP1, CXCL1, CXXC1, CXXC4, CYCS, CYSLTR2, CYTH1, DAPK3, DCST1, DDOST, DDX47, DEFA4, DEFB112, DENND5A, DHCR24, DHFR, DHRS11, DHX36, DIAPH1, DISC1, DIXDC1, DLD, DLL1, DMD, DNA2, DNAAF11, DNAAF2, DNAH10, DNAJB11, DNAJC21, DNAJC3, DNM1, DPEP1, DPF3, DTX3L, DUSP8, DVL1, DYNAP, E2F3, E2F8, ECD, ECHDC1, ECSCR, ECT2, EDN1, EDNRB, EFL1, EFNA1, EFNA2, EFNA5, EGF, EGFR, EGR1, EIF2B4, EIF4ENIF1, ELOVL6, ENG, ENGASE, ENPP7, EPAS1, EPHA4, EPHA6, EPS8L3, ERBB4, ERCC3, FAAH, FAM9C, FASLG, FAT1, FBN1, FBP1, FBXL22, FBXO6, FCHO1, FCN1, FEZF1, FFAR2, FGD3, FGF1, FGF10, FGF2, FGFBP1, FGFR4, FKBP1B, FKBP5, FLT1, FLT4, FMN2, FMR1, FNBP1L, FOLR1, FOS, FOXD4, FOXP1, FRG1, FRMD8, FUT8, FYB2, FYN, FZD2, GAL, GART, GAS2, GATA2, GATA3, GBA1, GBP1, GCG, GEMIN8, GFI1, GFOD2, GNAL, GNG4, GP1BA, GP2, GRIK2, GRIN2D, GSK3A, GSK3B, GSN, GSTM2, GULP1, H2BC8, H3-3A, H3-5, H3C1, H3C12, H4C5, HACD3, HADH, HAMP, HAUS7, HBEGF, HDAC1, HDAC5, HDGFL1, HES1, HIPK2, HLA-DPA1, HLA-G, HLTF, HMGB1, HMGCR, HNRNPU, HPGDS, HPS4, HSD17B10, HSD3B1, HSP90AA1, HSPB1, HSPD1, HTR2A, HTR2C, HTR6, HYAL2, ID1, ID2, IDH1, IFNA7, IFNG, IFRD1, IGF2R, IKBKB, IL10RA, IL15RA, IL6, INHBA, INS, IQGAP1, IQGAP2, IRAK4, IRF7, IRX3, ITGAV, JAK2, JCAD, JPH3, KANSL1, KCNC2, KCND1, KCNE5, KCNJ10, KCNK2, KCNN2, KCNQ4, KCTD13, KDR, KIF15, KLHDC2, KLHL1, KLHL13, KMT5C, KNL1, KPNA7, KRT24, LACRT, LAMC1, LATS2, LBP, LCE3E, LDLR, LEPR, LHCGR, LHFPL5, LMO3, LMOD1, LOC102723407, LOX, LOXL2, LTA4H, LYN, MAD2L1, MAEL, MAGT1, MAMDC4, MAP2K4, MAP3K12, MAP3K7, MAP4, MAPK3, MAPK8, MAPT, MARK2, MATN2, MC2R, MCUB, MDFI, MECP2, MED18, MEF2C, MEP1B, MESP1, MET, MFAP5, MFSD2A, MGAT3, MICALL1, MILR1, MMP2, MON2, MOSPD2, MRPL18, MRPL39, MSX2, MT-ATP6, MT-ND5, MTA3, MTCH1, MTOR, MYO7A, MYOD1, MYRFL, MZT1, NALF1, NCK2, NCOA1, NCOA3, NCOA5, NDUFB1, NDUFB5, NEFH, NEK11, NEURL4, NFKBID, NINJ1, NMI, NOP10, NOTCH2, NPHS1, NPPC, NR2E1, NR3C2, NRDC, NSMF, NTNG2, NTSR1, NUDT12, OLAH, OR10V1, OR4K3, OR4N5, OR51I1, OR51Q1, OR56A5, OR5M11, OR6K6, OR8G1, OTP, P2RX7, P4HB, PAEP, PAK2, PALS1, PAM16, PAN3, PAX6, PBXIP1, PCDHA9, PCYT2, PDCD4, PDE7A, PDGFRA, PDGFRB, PDPK1, PELI1, PES1, PHC1, PID1, PIF1, PIK3CB, PIK3CG, PIK3R1, PINK1, PITX1, PIWIL3, PLA2G6, PLK1, PLN, PLXNA1, PLXND1, PML, POLB, POLL, PPAN, PPARG, PPIAL4E, PPP1R35, PPP2CB, PPP2R1A, PPP3CA, PRKAG2, PRKAG3, PRKAR1B, PRKCB, PRKCE, PRKCG, PRKG1, PRNP, PRR5L, PSMB3, PSMD10, PSMF1, PTCH2, PTEN, PTPN1, PTPN11, PUM1, PYCARD, RAB22A, RAB27A, RAB3A, RAD17, RAD54B, RAF1, RASA1, RB1, RBM22, RELB, RGN, RGS4, RHBDD2, RHOH, RIMS2, RIPK1, RIPK4, RLF, RNASE2, RNF126, RNF34, RNH1, ROPN1B, RPL13A, RPL27, RPL36A, RPS3, RPTOR, RRP1, RRP15, RUVBL1, S100P, SACK1D, SASH3, SBNO2, SCARA5, SCN1B, SCN2A, SCNN1B, SCNN1G, SDC4, SDK1, SELENOS, SELP, SEMA6D, SEPTIN10, SERPINB4, SERPINB9, SETD2, SETMAR, SF3A2, SFN, SFRP2, SFXN1, SHANK1, SHANK3, SHB, SHISA7, SHROOM2, SIGIRR, SIRT1, SIRT4, SIRT7, SKA2, SKAP1, SKP1, SLAMF1, SLAMF8, SLC15A1, SLC16A3, SLC24A5, SLC25A21, SLC25A23, SLC25A42, SLC35F6, SLC38A2, SLC39A14, SLC3A2, SLC4A10, SLC4A3, SLC6A5, SLC8A3, SLC9A8, SLFN13, SLIT1, SLIT2, SLURP2, SMAD2, SMPD1, SMURF1, SNCG, SNRPB2, SNW1, SNX9, SOCS5, SORL1, SPATA31A7, SPEF1, SPI1, SPINT1, SPIRE1, SPRED3, SPTA1, SPTBN5, SRC, SREBF1, SRGAP1, SRPX, SSTR4, SSTR5, ST3GAL3, STAT1, STK11, STK24, STX17, SULT1E1, SUMO2, SUN1, SVIL, SYNJ1, SYT11, SYT7, SYTL4, TAF1, TAS2R19, TAS2R20, TBC1D22A, TBX18, TERB2, TERT, TEX101, TGFB1, TGFB2, TGFBR2, TGIF2, THAP1, TIFAB, TIMELESS, TIMP1, TM7SF3, TMEM59L, TMEM80, TMF1, TMOD2, TNFAIP2, TNFRSF14, TNNT2, TNNT3, TNRC6A, TNRC6B, TP53, TP53INP1, TRAF4, TRAPPC12, TRIM59, TRPC6, TRPM5, TSC1, TSPO, TTK, TUBA1C, TUBA3C, TXNDC5, UBE2D3, UBL4B, UCP2, UFL1, UFM1, UMOD, UVRAG, VAMP7, VCP, VEGFD, VPS13D, VPS4A, VSIR, WAC, WBP2, WIPI1, WNT5A, WWTR1, XCL1, XRCC6, XRN1, YBX3, YWHAH, ZAP70, ZFP30, ZFP36L1, ZFPM1, ZFYVE9, ZKSCAN3, ZNF251, ZNF431, ZNF626, ZNF746, ZPR1, ZW10, ZZEF1
